Gene lists read by software from the paper's tables and supplementary files (Rummagene). Names were converted to human gene symbols, whatever the organism studied; row order is not kept.

Genes (5): MAPK1 SRC EGFR STAT3 AKT1
Column: fphar-15-1290398.nxml-TABLE_1-Target_protein; fphar-15-1290398.nxml-TABLE_6-Target

Genes (28): ALB STAT3 PTK2 SRC CYP3A4 TLR4 CYP19A1 AKT1 PIK3R1 MET RELA HSP90AB1 LCK AKR1C3 MAPK1 VEGFA UGT2B7 MAP2K1 KDR PTGS2 PDGFRB NR3C1 CYP1A1 EGFR APP ESR1 MMP9 AR
Column: fphar-15-1290398.nxml-TABLE_4-Target

Genes (18): CYP2D6 SNCA CYP1A2 CYP17A1 CYP4A11 KIT F2 GSK3B SRD5A2 PGF AHR CDK1 HSD17B2 IGF1R PRKCA PTPN1 PGR PTPRC
Column: fphar-15-1290398.nxml-TABLE_4-Targets

Paper: PMC10949534
